Paper: PMC10268358
Source: Rummagene, which extracts columns of genes from supplementary tables. Genes are given as human symbols even where the study used another organism, and not in the table's order.

Column: 13075_2023_Article_3070.pdf-8-Clinical_manifestations
Genes (6): ESR1, FER, SERPINE2, TCEA1, CRP, PTPRF
